Paper: PMC4974759
Source: Rummagene, which extracts columns of genes from supplementary tables. Genes are given as human symbols even where the study used another organism, and not in the table's order.

Column: 12014_2016_Article_9117.nxml--Protein
Caption: We next analyzed within-run and between-run variability. Table **4**  Peptide analytical parameters including within-run, between-run CV, LOD and LOQTSP-1GLULRHOBBST1LYPLA1LAMB2
Genes (6): LYPLA1, GLUL, LAMB2, THBS1, BST1, RHOB

Column: 12014_2016_9117_MOESM1_ESM.docx-1-Protein
Genes (15): TXNIP, PDCD4, LAMB2, BST1, RBM3, RHOB, GLUL, VCPIP1, THBS1, LYPLA1, EGFR, DNAJB4, SPARC, DBNL, HMOX1
